Paper: PMC10164427
Gene lists read by software from the paper's tables and supplementary files (Rummagene). Names were converted to human gene symbols, whatever the organism studied; row order is not kept.

Column: EDM2-6-e419.nxml--Unnamed_0
Caption: Peripheral nerve tests and chemokines (Table **4**)  Correlations between chemokine levels and quantitative sensory tests (QSTs) were performed bilaterally according to standardized procedures within the groups of patients without diabetes neuropathy (TID) and with diabetes neuropathy (TID + DPN)T1D n = 41CXCL9CXCL10CXCL11CXCL17CCL22CCL20CXCL8
Genes (7): CXCL9 CXCL11 CCL20 CXCL10 CXCL8 CXCL17 CCL22
